Paper: PMC4097860
Gene lists read by software from the paper's tables and supplementary files (Rummagene). Names were converted to human gene symbols, whatever the organism studied; row order is not kept.

Column: gb-2014-15-6-r77.pdf-2-Pseudo-chromosome
Genes (7): C9, C6, C7, C3, C2, C5, C4A
